Paper: PMC11026579
Gene lists read by software from the paper's tables and supplementary files (Rummagene). Names were converted to human gene symbols, whatever the organism studied; row order is not kept.

Column: DataSheet3.xlsx-389_geni_pan_cancer___freq-Gene
Genes (318): SSX1, KRTAP9-7, CSMD3, AOX1, NELL1, LY96, C4orf51, RGPD3, KLRF1, IL9, PDCL2, FAAH2, TEX14, COL5A2, TNMD, MORC1, CFAP141, PLA2G4A, XAGE5, CNTN6, PNLIP, SPANXB1, KCNU1, TINAG, SLC9C2, MCF2, ADGRE3, XAGE2, SORCS3, IGFL3, KRTAP22-1, DMD, MTMR8, ACCSL, XCL2, ADAM2, CASP5, COL23A1, WDR64, GPKOW, POTEA, GZMA, CPE, LYZL2, CFAP47, ANKRD36C, FIGLA, BPIFB6, FATE1, PAGE2B, SI, ADH1C, LGALS13, SPMAP1, CSN1S1, MARCO, VSIG4, IL3RA, SLC5A4, PGLYRP3, CXorf65, TIMD4, SPANXN1, KRTAP20-1, AMPD1, ENPP3, SYCP2, CNBD1, PNLDC1, PNLIPRP2, NMU, BSPH1, OR2L13, ARL13A, HFM1, LCN1, ERICH2, AKR1B10, HTR2C, ASMT, LGALS16, OC90, SSX5, SPANXC, TYW1B, CSF2RA, NUP210L, SMARCA1, LIPK, SSX7, CATSPERD, CYP2C18, SYCP1, CSN2, POLA1, DRICH1, DYSF, DNTT, PDE6H, WFDC11, MGAM, IL13RA2, HMCN1, ANKRD30A, CSAG1, CAPN9, TRIM77, EFHC2, XRN2, GPC3, DEFB110, SERPINB4, GHRH, COL24A1, PLA1A, HMGN3, GUCY2F, KIF4A, TBX20, PIP, LRP1B, TEX11, BPIFB3, LAMA2, FLT3, PLGLB2, SFTPD, XAGE3, ATP11C, FAM9A, ANKRD30B, COL22A1, SPANXN4, DHDH, WFDC9, SPMIP2, GFRAL, NUP62CL, DOCK3, IL1RAPL1, SUN3, TRIM51, STAB2, SPP2, PNLIPRP3, ZNF723, NDUFA1, S100A7, CR1L, MEP1B, MYH15, KLRC2, DEFB128, TRIM48, WASHC2A, SULT1C3, MLN, NME8, FDCSP, SPINK6, WDR44, CCDC83, RGS7, GAGE10, C6orf52, KLRC3, ARR3, CLCN1, CLIC2, C1orf146, PASD1, KRTAP19-4, MT1A, PAGE3, SPO11, SPINK5, SMC1B, ADGRE1, TIMM23, LRCH2, NRAP, CNGB3, SPANXN3, BPIFB4, UGT2B10, BMX, RNF17, CXorf58, PBDC1, CDH12, ITIH2, POTEJ, FABP9, SPMAP2L, CACNA2D3, MYL1, SPDYE4, CELA1, WASHC2C, ARHGEF6, SAGE1, CPO, LPA, EGFL6, IL1RAPL2, AMTN, DEFB136, SCGN, SLC9A9, LHFPL3, FCER1A, IL37, TMPRSS11E, OTC, FIRRM, GUCY2C, AWAT1, DPRX, SPTA1, C2orf80, SUGCT, SUN5, SPACA7, NMS, MRPL39, SPATA16, ANO4, DOCK1, MRC1, PTPRN2, SCGB1D1, OVCH2, ASIC5, TMPRSS7, FUNDC1, TPTE, TRIM49B, DEFB116, TCN1, KIF15, CPA3, LBP, TRIM64C, RRAGB, NBEA, MROH9, CLC, SP140, GSTA3, CENPI, ZNF735, MT1HL1, SCEL, NXF3, SLCO1B1, RYR2, LIPI, MYO1H, SPANXN5, DEFB123, SLC9C1, COL4A6, MROH2B, SSX3, SEL1L2, XDH, COL11A1, ARHGAP36, AMY2A, VSTM1, AFM, SPATA19, MTX2, PFKFB1, PPEF1, EVA1C, SPINK8, HPF1, DUXA, AGR3, PAGE1, PLA2G1B, DEFB131A, ADGRB3, MAGEC3, CNTNAP5, APOBEC1, GSTA5, LACRT, ERICH6, SIRPD, GK, HPRT1, TPTE2, STAG2, LRRC72, ACE2, GRIA3, MAOB, PAGE2, PAGE5, SPRR1A, SPMIP10, SPINK14, POTEH, ALAS2, RXFP2, CYP3A43, POF1B, XPNPEP2, DOCK11, BRDT, MSH4, COL3A1, SMS, TSHB, SRPX, GC

Column: DataSheet1.pdf-5-Unnamed_0; DataSheet1.pdf-6-Unnamed_0; DataSheet1.pdf-7-Unnamed_0; DataSheet1.pdf-8-Unnamed_0; DataSheet1.pdf-9-Unnamed_0
Genes (10): TTN, MUC19, NEB, COL11A1, DYNC2H1, RYR3, SYNE1, MUC16, RYR2, LRP1B

Column: DataSheet1.pdf-10-Unnamed_0
Genes (9): OBSCN, TTN, RYR2, MUC16, NEB, SYNE1, MUC19, DMD, CSMD3

Column: DataSheet1.pdf-11-Unnamed_0
Genes (9): MUC16, CSMD3, HMCN1, TTN, LRP1B, MUC19, RYR2, SYNE1, COL11A1

Column: DataSheet1.pdf-12-Unnamed_0
Genes (9): CSMD3, SYNE1, MUC16, DST, RYR2, PKHD1, LRP2, TTN, UBR4

Column: DataSheet1.pdf-13-Unnamed_0
Genes (10): DST, NEB, TTN, HMCN1, RYR2, DMD, LRP1B, CSMD3, SYNE1, MUC16

Column: DataSheet1.pdf-14-Unnamed_0
Genes (8): DNAH5, LRP1B, SPTA1, HMCN1, CSMD3, TTN, MUC16, SYNE1

Column: DataSheet1.pdf-15-Unnamed_0
Genes (10): LRP1B, TTN, RYR2, MUC19, HMCN1, OBSCN, MUC16, COL11A1, ALB, CSMD3

Column: DataSheet1.pdf-18-Unnamed_0
Genes (9): NEB, HMCN1, USH2A, SYNE1, LRP1B, TTN, MUC16, MACF1, RYR3

Column: DataSheet1.pdf-19-Unnamed_0
Genes (9): SPTA1, MUC16, TTN, USH2A, LRP1B, CSMD3, COL22A1, RYR2, SYNE1

Column: DataSheet1.pdf-22-Unnamed_0
Genes (9): ABCA13, CSMD1, MUC16, MUC19, HMCN1, LRP1, LRP1B, TTN, RYR1

Column: DataSheet1.pdf-23-Unnamed_0
Genes (9): PBRM1, TTN, NEB, HMCN1, LRP2, SYNE1, SYNE2, COL11A1, VHL

Column: DataSheet1.pdf-24-Unnamed_0
Genes (10): SYNE1, NEB, UBR4, LRP2, SYNE2, PKHD1, OBSCN, DST, CUBN, TTN

Column: DataSheet1.pdf-25-Unnamed_0
Genes (8): RYR1, MUC16, DNAH9, LRP1B, CSMD2, DNAH5, MGAM, TTN
